Paper: PMC10952646
Source: Rummagene, which extracts columns of genes from supplementary tables. Genes are given as human symbols even where the study used another organism, and not in the table's order.

Column: EPI-64-S3.nxml-TABLE_1-Gene
Genes (6): SAMD12, YEATS2, MARCHF6, RAPGEF2, TNRC6A, STARD7
